Paper: PMC12505730 (part 1 of 3)
Source: Rummagene, which extracts columns of genes from supplementary tables. Genes are given as human symbols even where the study used another organism, and not in the table's order.

Column: 13567_2025_1618_MOESM1_ESM.xlsx-QTLR-DEGs-Unnamed_1
Genes (223): ACOD1, ADAM19, ADAMTSL1, AICDA, AK1, ALDH7A1, ANTKMT, APOA1, APOBEC2, APOOL, ARHGAP36, ARHGEF17, ARHGEF39, ARSB, ASTN2, ASXL3, ATCAY, ATP5MC3, ATP5PF, B2M, BCL2L14, BHMT2, C1R, C1S, CA9, CAPN15, CCBE1, CCDC112, CCDC141, CCDC178, CCL19, CD180, CD274, CD3D, CD3E, CD4, CD79B, CD80, CD86, CDCA3, CDKN2A, CDKN2B, CENPH, CENPQ, CERCAM, CHMP3, CHN1, CKAP2, CKMT2, CLCN5, CLEC5A, CMYA5, COL27A1, COQ7, CPEB1, CREB3, CRHBP, CRYM, CSTA, CTNNA2, CYBC1, CYFIP2, CYTH3, DACH2, DCTN3, DDRGK1, DIPK2B, DKK3, DMGDH, DNAJB5, DSC1, DSG2, DSG4, DTNA, ENO2, ENTREP1, ERI2, ERMP1, ETV6, F2R, F2RL2, FABP1, FAM162A, FANCG, FBXO40, FN3K, FXYD2, FXYD6, GABRE, GALNT18, GATA2, GATD3, GHITM, GLOD5, GPR162, GRAMD2B, GRHPR, GRIK1, GRK5, GSTK1, HINT1, HLA-DMA, HMGN5, HMX3, HUNK, IGFALS, IGSF6, IL11RA, IL4I1, IMMT, IP6K3, IQCK, IQGAP2, JAM2, KDM3A, KEL, KGD4, KIF24, KLF9, KYAT1, LHFPL6, LPAR5, MAMDC2, MAOA, MAP3K7CL, MAST4, MCM4, METTL9, MMRN2, MMUT, MRPL22, MRPL39, MRPS26, MTX2, MTX3, MYORG, NDP, NDUFB6, NEO1, NOL6, NRTN, NSDHL, NUBP2, NUDT2, OARD1, OGFOD3, OSBPL6, OTOA, P2RY6, P3H3, PATL2, PDCD1LG2, PDXK, PDZD2, PHB2, PIK3CG, PINLYP, PIP5K1B, PKN1, PLEKHM1, PMAIP1, PRDX3, PSIP1, PTHLH, PTPN3, PTPN6, QTGAL, RAB40B, RAP1GAP, RASGRF2, RDM1, RGS10, RHAG, ROGDI, RUSC2, SCN4B, SDR42E2, SESTD1, SGCD, SH3BGRL, SH3GL2, SLC2A14, SLC46A3, SLC4A11, SLC7A1, SMAD9, SMYD1, SOCS1, SPRY3, SPTAN1, SSBP2, ST6GALNAC6, SUCLG1, SUPT3H, SYPL1, TAGLN, TAPBP, TAPBPL, TBC1D13, THBS4, THNSL2, THSD1, TIAM1, TIMMDC1, TLN1, TLR4, TMC7, TMEM204, TMPRSS13, TRPM3, TSPO2, TTC39B, TTR, UBE2E3, UQCRC1, UQCRC2, UQCRFS1, UTS2R, WDR45B, WDR90, XYLT1, ZCCHC7, ZYX

Column: 13567_2025_1618_MOESM1_ESM.xlsx-QTLR_genes-Unnamed_2
Genes (854): A2ML1, ABCF2, ABI2, ACOD1, ACOT12, ACP6, ACRBP, ACSBG1, ACSM3, ACSM5, ADAM19, ADAMTS1, ADAMTS5, ADAMTSL1, ADPGK, ADPRH, ADRA1D, AGAP3, AGGF1, AGPAT3, AGPS, AICDA, AK1, ALDH1A1, ALDH7A1, ALG1, ALG5, ALPK3, AMDHD2, ANKS4B, ANTKMT, AOC1, AP3B1, AP3B2, APBA1, APOA5, APOBEC2, APOOL, APP, AQP3, AQP7, ARCN1, ARHGAP27, ARHGAP36, ARHGEF17, ARHGEF39, ARID3C, ARIH1, ARSB, ASB10, ASIC2, ASTN2, ASXL3, ATCAY, ATF2, ATN1, ATOSB, ATP5MC3, ATP5PF, ATP6V0C, ATXN7L1, AVP, B2M, B4GALT6, BACE1, BACH1, BBS4, BCL2L14, BCL9, BHMT2, BNC2, BORCS5, BRD2, BRINP1, BRWD3, BUB3, BUD13, C1R, C1S, C4A, CA9, CADM1, CAPN15, CASP2, CASR, CCBE1, CCDC112, CCDC141, CCDC171, CCDC178, CCDC71L, CCL19, CCL21, CCNA1, CCNE1, CCNE2, CCNF, CCP110, CCT8, CD180, CD274, CD3D, CD3E, CD4, CD72, CD79B, CD80, CD86, CD8A, CD8B, CDC25A, CDC5L, CDCA3, CDH17, CDHR1, CDHR3, CDK5RAP2, CDK7, CDK9, CDKN1B, CDKN2A, CDKN2B, CDR2, CDX2, CELF4, CELSR3, CENPH, CENPQ, CEP120, CEP164, CERCAM, CERKL, CETN2, CFAP418, CHAT, CHD4, CHM, CHMP3, CHN1, CHPF2, CHRNA1, CHST15, CIBAR1, CIITA, CKAP2, CKMT2, CLCN1, CLCN5, CLDN2, CLDN8, CLEC16A, CLEC19A, CLIC5, CLINT1, CLSTN3, CMYA5, CNGA2, CNOT8, CNP, CNTFR, CNTLN, COG6, COL27A1, COL7A1, COPG1, COPS7A, COQ4, COQ7, CPEB1, CPQ, CPXM2, CRAMP1, CRAT, CREB3, CREBL2, CRHBP, CRHR1, CRYM, CSNK1G1, CSPG5, CSTA, CSTB, CTNNA2, CWC22, CYBC1, CYFIP2, CYP20A1, CYP21A2, CYTH3, CYYR1, DAGLB, DAPK3, DCAF10, DCAF12L2, DCLK1, DCLK3, DCTN3, DCUN1D3, DDRGK1, DENND10, DHX30, DIPK2B, DKK3, DMGDH, DNAAF9, DNAH3, DNAI1, DNAJB5, DNAJB8, DNAJC10, DNM1, DOLK, DOLPP1, DPM2, DPY19L4, DSC1, DSG2, DSG4, DTNA, DUS3L, DUSP16, DYNC2I2, EEF2, EEF2K, EEF2KMT, EEFSEC, EEIG1, EFCAB10, EFHC2, EIF2AK3, EIF3A, EME2, EMG1, EMP2, ENDOG, ENG, ENHO, ENO2, ENTREP1, EPDR1, EPHA1, EPHB6, ERMP1, ESRP1, ETV6, EVX2, EXOSC8, F2R, F2RL1, F2RL2, FAM131B, FAM162A, FAM168A, FAM219A, FANCG, FAR2, FASTK, FASTKD5, FAXDC2, FBXL16, FBXO40, FCHSD2, FEM1C, FGFRL1, FKBP7, FLT1, FLT3, FN3K, FN3KRP, FOCAD, FOXG1, FOXK2, FOXO1, FOXP4, FPGS, FREM2, FRS3, FSBP, FTSJ3, FUNDC1, FUT6, FXN, FXYD2, FXYD6, FZD2, GABPA, GABRA3, GABRE, GABRQ, GALNT10, GALNT18, GALT, GAPDH, GAREM1, GATA2, GBA2, GBX1, GDE1, GDPD5, GEM, GEMIN5, GH1, GHITM, GIMAP6, GJA5, GLE1, GLOD5, GLRA1, GLYR1, GOLGA2, GPATCH8, GPR139, GPR141, GPR151, GPR155, GPR162, GPR19, GPR26, GPRC5B, GPRIN2, GRAMD2A, GRAMD2B, GRHPR, GRIK1, GRIN2A, GRK5, GRM4, GSTK1, GTF3A, HACD4, HAND1, HAVCR1, HCN4, HDX, HEMK2, HEXA, HEXD, HLA-DMA, HMGB1, HMGN5, HMX2, HMX3, HNRNPA3, HOMER1, HOXD10, HOXD11, HOXD12, HOXD13, HOXD3, HOXD4, HOXD8, HOXD9, HTR7, HUNK, ICOSLG, IDH1, IFFO1, IFNK, IFNW1, IFT140, IFTAP, IGFALS, IGSF3, IGSF6, IL11RA, IMMT, ING4, INTS8, IP6K3, IQCK, IQGAP2, ISX, ITGA4, ITK, ITPR3, ITPRID2, JAM2, JAML, JMJD8, JMY, KATNAL1, KCNH2, KDELR2, KDM3A, KDM6A, KEL, KGD4, KIAA1328, KIF24, KLF9, KLHL14, KLHL42, KMT2E, KNOP1, KPNA1, KYAT1, LAG3, LARP1, LDAF1, LEMD2, LHFPL1, LHFPL2, LNPK, LNX2, LPAR5, LPCAT3, LRATD2, LRIT1, LRIT2, LRP6, LRRC8A, LRRTM1, LSM11, LTN1, LYRM1, M6PR, MAMDC2, MAN1A2, MANSC1, MANSC4, MAOA, MAOB, MAP3K7CL, MAP4, MAPK8IP3, MAPRE2, MAST4, MAVS, MCM4, MCRIP2, MDFI, MED7, MEP1B, METRN, METTL9, MFAP3, MFAP5, MIGA2, MIS18A, MIX23, MLF2, MLH1, MLN, MMRN2, MMUT, MOSMO, MPND, MPZL2, MPZL3, MRPL17, MRPL22, MRPL35, MRPL39, MRPL48, MRPL51, MRPS26, MRPS31, MRPS34, MRPS35, MSMP, MTAP, MTDH, MTERF3, MTIF3, MTMR12, MTUS2, MTX3, MYC, MYO1D, MYO9A, NAGPA, NAIF1, NAMPT, NANOG, NANOS1, NARF, NBEAL1, NCAPD2, NCKIPSD, NDP, NDUFAF6, NDUFB6, NEK3, NEO1, NFE2L2, NFYA, NHLRC3, NHLRC4, NIPAL4, NMB, NME3, NME8, NMRK2, NMUR2, NOL4, NOL6, NOP2, NPR2, NPTN, NR2E3, NRTN, NSDHL, NUBP1, NUBP2, NUDT2, NUP188, OAZ2, ODF2, OGDHL, OGFOD3, OR10AC1, OR11A1, OSBPL6, OTOA, OTP, P2RY2, P2RY6, P3H3, PAFAH1B2, PAN3, PANK2, PARG, PARP6, PATL2, PAXBP1, PCSK7, PDCD1LG2, PDE11A, PDE1A, PDILT, PDP1, PDX1, PDXK, PDZD2, PEX5, PGC, PGGT1B, PHB2, PHC1, PHF24, PHYHD1, PIANP, PIAS4, PIGK, PIGO, PIGQ, PIK3C3, PIK3CG, PIK3R1, PIKFYVE, PIP5K1B, PJVK, PKM, PKN3, PLEKHA3, PLEKHB1, PLEKHF1, PLEKHF2, PLEKHM1, PMAIP1, POF1B, POGLUT1, POLR1A, POLR1D, POLR1E, POLR3E, POMP, POP4, POU4F3, PPDPFL, PPIB, PPIC, PPL, PPP1R1C, PRDM6, PRDX3, PRKDC, PROSER1, PRR35, PRRG3, PRSS1, PRSS3, PSIP1, PSMC5, PSMD11, PTAR1, PTCD3, PTDSS1, PTGES2, PTPA, PTPN3, PTPN6, PUS7, QTGAL, RAB40B, RAB40C, RAB6A, RAB7A, RACK1, RAD54B, RAG1, RAG2, RAP1GAP, RAP2B, RARRES2, RASGRF2, RASL11A, RBM12B, RBM45, RBM7, RBP5, RBPMS2, RDM1, REC114, REEP1, RELT, REXO2, REXO5, RFXAP, RGP1, RGR, RGS10, RHAG, RHBDL1, RHOT2, RIC1, RIMKLB, RINT1, RIPPLY1, RIT2, RMI2, RMND5A, RNF103, RNF138, RNF151, RNF212, RNF214, RNF24, RNPS1, ROGDI, RPIA, RPL21, RPN1, RPP25L, RPRML, RPS15A, RPS3, RPS6KA6, RUNX2, RUSC2, RWDD2B, S100Z, SAP30L, SCAF4, SCAMP1, SCAP, SCN2B, SCN4A, SCN4B, SCNN1A, SDR42E2, SEC11A, SEC14L1, SEC14L5, SENP8, SEPTIN9, SERINC5, SERPINH1, SESTD1, SET, SFRP4, SFXN4, SGCD, SH2D3C, SH3BGRL, SH3GL2, SH3GLB2, SHF, SIDT2, SIGMAR1, SIK3, SLC25A15, SLC25A25, SLC26A6, SLC27A4, SLC2A3, SLC30A5, SLC46A3, SLC4A11, SLC4A2, SLITRK4, SMAD9, SMARCC1, SMARCD2, SMARCD3, SMC5, SMG1, SMIM10, SMOC1, SMOX, SMYD1, SNAI2, SNTG1, SNX1, SNX2, SNX22, SNX24, SOCS1, SOD1, SORD, SOX30, SPART, SPIDR, SPON2, SPRY3, SPSB3, SPTAN1, SRPK2, SSBP2, ST3GAL5, ST6GALNAC4, ST6GALNAC6, STAC, STARD3NL, STOML2, STOML3, STUB1, SUCLG1, SUPT20H, SUPT3H, SV2C, SYNJ1, SYPL1, SYT15, SYT17, TAF1C, TAGLN, TAP1, TAP2, TAPBP, TAPBPL, TBC1D13, TBC1D24, TBCA, TBCD, TEDC2, TEKT5, TELO2, TENT2, TENT5D, TERB2, TESK1, TFEB, THBS4, THG1L, THNSL2, THSD1, THUMPD1, TIAL1, TIAM1, TIGD3, TIMD4, TIMM23B, TIMMDC1, TJP2, TLN1, TLR4, TMC5, TMC7, TMEM204, TMEM67, TMEM8B, TMLHE, TMPRSS13, TMPRSS4, TMPRSS5, TMUB1, TNRC6C, TOR2A, TP53INP1, TPGS2, TPI1, TPM2, TPTE2, TRANK1, TRAPPC10, TRAPPC8, TREML2, TRIM36, TRIP4, TRIQK, TRPC4, TRPM3, TRPV6, TSPO2, TTC16, TTC39B, TTN, TTR, TVP23A, UBAP1, UBE2E3, UBE2R2, UBE2V2, UBE4A, UBL3, UBN1, UBOX5, UFM1, UNC13B, UQCRC1, UQCRC2, UQCRFS1, URB1, URI1, URM1, USP12, USP16, USP47, USP5, UTS2R, VAMP1, VAMP7, VCP, VIRMA, VPS35L, VPS36, VRK3, WDR24, WDR41, WDR45B, WDR90, WFIKKN1, WIPF1, XYLT1, ZBTB16, ZBTB5, ZBTB7A, ZCCHC7, ZCCHC9, ZDHHC12, ZMAT1, ZNF185, ZNF384, ZNF385B, ZNF536, ZNF592, ZNF609, ZNF692, ZNF711, ZNF750, ZP2, ZPR1, ZYX

Column: 13567_2025_1618_MOESM2_ESM.xlsx-Sheet1-Additional_file_1_Primer_sequences_used_for_qPCR_validation
Genes (11): ALPK2, APLNR, ATP6V0D2, CA8, CKMT2, CYBB, GAPDH, IL22RA2, MMP9, SLC6A4, STEAP4

Column: 13567_2025_1618_MOESM4_ESM.xlsx-Up-Unnamed_1
Genes (1880): ABCA1, ABCA3, ABCC4, ABCC5, ABHD12, ABHD6, ABI1, ABI3, ABR, ABRA, ABRACL, ACAP1, ACKR2, ACO1, ACOD1, ACOT9, ACP2, ACP5, ACSBG2, ACSL5, ACTB, ACTG1, ACTN1, ACTR2, ACTR3, ADAM33, ADAM8, ADAMTS20, ADAMTS4, ADAP2, ADAR, ADCY7, ADGRG5, ADH1C, ADH6, ADORA2B, ADORA3, ADRA2A, ADRA2C, ADSS2, AFF2, AGFG1, AGO3, AGPAT4, AGTRAP, AHRR, AICDA, AIFM2, AKR1A1, AKR1B10, ALDH18A1, ALG12, ALG6, ALOX5, ALOX5AP, ALPK1, ALS2CL, ALYREF, AMBRA1, AMDHD1, AMPD2, ANAPC1, ANGPTL4, ANKDD1A, ANKDD1B, ANKRD1, ANKRD13A, ANKRD13B, ANKRD17, ANKRD22, ANKRD29, ANKRD44, ANKRD55, ANLN, ANP32B, ANXA2, AOAH, AP1S2, AP2B1, AP2S1, AP3S1, AP5M1, APAF1, APBB1IP, APOA1, APPL2, APRT, ARAP2, AREG, ARF6, ARHGAP11B, ARHGAP15, ARHGAP19, ARHGAP25, ARHGAP27, ARHGAP30, ARHGAP45, ARHGDIA, ARHGDIB, ARHGEF3, ARHGEF33, ARHGEF39, ARID3A, ARID5A, ARID5B, ARL10, ARL11, ARL4C, ARL9, ARNT2, ARPC1B, ARPC2, ARPC3, ARPC4, ARPC5, ARSB, ARSI, ASAH1, ASAP1, ASB9, ASNS, ASPA, ASPG, ASPM, ASS1, ASXL1, ASXL2, ATAD2, ATAD5, ATF7IP, ATP10A, ATP11C, ATP13A2, ATP2A3, ATP6AP1, ATP6AP2, ATP6V0D2, ATP6V1A, ATP6V1B2, ATP6V1C2, ATP6V1G3, ATP8A1, ATP8B3, ATR, ATRN, ATXN1, AURKA, AUTS2, B2M, B3GNT4, B3GNT5, B4GALT7, BAAT, BACE2, BAHD1, BAIAP2L2, BAK1, BANK1, BARD1, BASP1, BATF, BATF3, BAZ1B, BBX, BCL10, BCL11B, BCL2A1, BCL2L14, BCO1, BCO2, BCR, BEAN1, BEND6, BFAR, BFSP1, BHLHE22, BHLHE41, BIN2, BIRC3, BIRC5, BLK, BLM, BMF, BMP2K, BORA, BRAF, BRCA1, BRCA2, BRD2, BRSK1, BSN, BST1, BTAF1, BTK, BTN1A1, BUB1, BUB1B, C12orf75, C1GALT1, C1QA, C1QB, C1QC, C1R, C1S, C3, C3AR1, C3orf52, C4A, CABP7, CACUL1, CADM3, CALCA, CALHM2, CALHM6, CAP1, CAPG, CAPN1, CAPN14, CAPN15, CAPN2, CAPN3, CARD11, CARD9, CARMIL2, CASP3, CASP8, CASP8AP2, CASP9, CASR, CBARP, CBFB, CBL, CBLB, CBX4, CBX5, CCDC137, CCDC40, CCDC77, CCDC88A, CCL19, CCL20, CCL4, CCL5, CCM2, CCNA2, CCNB1, CCND3, CCNE2, CCNF, CCNK, CCNY, CCR2, CCR5, CCR6, CCR8, CCSAP, CCSER1, CD14, CD164, CD180, CD1B, CD1C, CD200R1, CD226, CD247, CD28, CD2AP, CD300LG, CD38, CD3D, CD3E, CD4, CD40, CD44, CD47, CD48, CD5, CD7, CD79B, CD80, CD83, CD86, CD8A, CDC20, CDC20B, CDC25B, CDC42SE2, CDC45, CDC6, CDC7, CDCA3, CDCA7L, CDCP1, CDH1, CDH4, CDHR2, CDK1, CDK12, CDK2, CDKL2, CDKN1A, CDKN2A, CDKN2B, CDKN3, CDS2, CDT1, CDV3, CDYL2, CEBPB, CEBPD, CEBPZ, CEMIP, CENPC, CENPE, CENPF, CENPH, CENPI, CENPL, CENPM, CENPN, CENPO, CENPP, CENPQ, CENPS, CENPT, CENPU, CENPW, CEP112, CEP135, CEP55, CEP83, CERS1, CERS5, CERT1, CFAP161, CFAP69, CGAS, CH25H, CHAF1B, CHGA, CHIA, CHLSN, CHRNA10, CHST10, CHST13, CHST2, CHST3, CHST9, CHTF18, CHTF8, CIDEA, CIT, CITED4, CKAP2, CLCF1, CLCN5, CLCN7, CLIC2, CLSPN, CLSTN2, CMIP, CMKLR1, CMTM3, CMTM4, CMTR1, CNDP2, CNN2, CNOT6L, CNOT9, CNP, CNTN1, CNTRL, COL12A1, COL9A3, CORO1B, CORO1C, CORO7, COTL1, COXFA4L3, CPAP, CPEB1, CPNE7, CPT1A, CREB3, CREM, CRLF3, CRTAM, CSF1, CSF1R, CSF2RA, CSF3, CSF3R, CSGALNACT1, CSK, CSNK1G1, CSNK2A2, CST7, CSTA, CTLA4, CTSA, CTSB, CTSC, CTSD, CTSH, CTSS, CTSV, CTSZ, CX3CR1, CXCL13, CXCL14, CXCL8, CXCR1, CXCR5, CYB561A3, CYBA, CYBB, CYBC1, CYFIP2, CYGB, CYP1A2, CYP26B1, CYP2C18, CYP2W1, CYP3A4, CYP3A5, CYP7B1, CYRIA, CYRIB, CYTH1, CYTH4, CYTIP, CYTL1, DALRD3, DAPK1, DAPP1, DAW1, DBF4, DCAF15, DCK, DCLRE1C, DCP2, DCSTAMP, DCTD, DDB2, DDHD1, DDRGK1, DDX18, DDX60, DEF6, DEGS1, DENND1B, DENND2D, DEPDC1, DEPDC1B, DGAT2, DGKA, DGKD, DGKE, DGKH, DGKI, DGKZ, DGUOK, DHFR, DHODH, DHX58, DIAPH2, DIAPH3, DIO2, DIP2B, DIPK1A, DKC1, DLGAP5, DNA2, DNAH12, DNAJC13, DNAJC5, DNAJC9, DNASE2B, DNM2, DNMT1, DOCK10, DOCK11, DOCK2, DOCK8, DOK1, DOK2, DOLPP1, DONSON, DOP1B, DPEP2, DPP4, DPP7, DPYD, DPYS, DRAM1, DRAXIN, DRC9, DRD2, DSCC1, DSTN, DTX2, DTX3L, DTX4, DUSP10, DUSP15, DUSP4, DUSP5, DYNLT1, E2F1, E2F3, E2F7, E2F8, EAF1, EAF2, ECD, ECT2, EDA2R, EDARADD, EDC4, EDEM1, EDEM3, EEF1A1, EEF1AKMT4, EFHD2, EGR2, EGR3, EHMT1, EIF4G3, EIF5A2, ELAPOR1, ELF1, ELF3, ELMO1, ELOVL1, EMB, EME1, EMILIN2, EML3, ENO2, ENO4, ENTPD7, ENTPD8, EOMES, EPCAM, EPHX4, ERAP1, ERCC6L, ERGIC1, ERI2, ERMN, ERMP1, ERO1A, ERRFI1, ESCO2, ESPL1, ETV4, ETV6, ETV7, EVI2A, EXO1, EYA3, EZH2, F10, F13A1, F5, F7, FAAP24, FABP7, FADD, FAM107A, FAM107B, FAM110C, FAM13A, FAM174C, FAM237A, FAM53B, FAM91A1, FANCA, FANCB, FANCC, FANCF, FANCG, FANCI, FAS, FASLG, FASN, FAXC, FBH1, FBP1, FBRSL1, FBXL14, FBXL5, FBXO33, FCER1G, FCHSD1, FEN1, FERMT1, FES, FGD3, FGD4, FGF13, FGFBP2, FGG, FHIP1A, FHOD1, FIRRM, FKBP15, FKBP5, FLNB, FLRT3, FLVCR1, FLVCR2, FMN1, FMNL1, FMNL2, FN1, FOSL2, FOXG1, FOXI1, FOXM1, FOXN2, FOXP1, FOXP4, FTH1, FTL, FUCA2, FUT4, FUT7, FYB1, FYN, GAB3, GABRA5, GABRP, GALC, GALNS, GALNT1, GALNT15, GALNT2, GALNT6, GALNT9, GAN, GART, GAS2L1, GAS2L3, GAS7, GATA3, GATAD2B, GCH1, GCK, GCNT1, GCNT4, GDA, GDF3, GDPD4, GFI1, GGH, GIMAP1-GIMAP5, GINM1, GINS1, GINS2, GIT2, GLCCI1, GLIS1, GLOD5, GLRX, GLS2, GLTP, GMFB, GMIP, GMPS, GNA13, GNAI2, GNE, GNG2, GNG4, GNLY, GNS, GPAT3, GPATCH2L, GPC3, GPD2, GPER1, GPNMB, GPR137B, GPR149, GPR157, GPR171, GPR174, GPR176, GPR18, GPR183, GPR62, GPR65, GPR68, GPRIN3, GPX1, GRAP2, GRAPL, GRB2, GREB1, GRIN2C, GRK2, GRK4, GRK6, GRM3, GRN, GSDMA, GSTA3, GSTO2, GTSE1, GUK1, GUSB, GZMA, H6PD, HAAO, HACL2, HAUS1, HAUS3, HAUS8, HBEGF, HCK, HCLS1, HDAC1, HEATR5A, HEBP1, HELB, HELLS, HELQ, HELT, HELZ2, HEPH, HEPHL1, HERC3, HEXA, HEXB, HHEX, HHIPL2, HIC2, HIF1A, HIVEP3, HJURP, HK2, HLA-DMA, HMGA1, HMGB2, HMMR, HMOX1, HMX3, HOOK1, HOOK2, HOOK3, HOPX, HPCAL1, HPSE, HRH2, HSF2BP, HSP90AB1, HTRA1, HYAL3, ICE2, ICOS, IFI30, IFIH1, IFNAR1, IFNG, IFNGR2, IGF2BP2, IGF2BP3, IGFALS, IGSF1, IGSF6, IKBKE, IKZF1, IKZF2, IKZF3, IL10, IL10RA, IL10RB, IL11, IL13RA1, IL16, IL17A, IL17REL, IL18, IL18R1, IL18RAP, IL19, IL1B, IL1R2, IL1RAP, IL20RA, IL21, IL21R, IL22RA2, IL2RA, IL2RB, IL2RG, IL4I1, IL6, IL6R, IL7R, IMP3, IMPA2, INCENP, INPP5B, INPP5D, INPPL1, INSRR, INTS1, INTS12, INTS3, INTS6L, INTS7, IQGAP1, IQGAP2, IQGAP3, IRAG2, IRAK2, IRAK4, IRF1, IRF4, IRF5, IRF6, IRF7, IRF8, IRF9, ISG20, ISL2, ITGA2, ITGA4, ITGA8, ITGAV, ITGB2, ITGB3BP, ITGB7, ITPK1, ITPKA, ITPR2, ITPRIP, ITPRIPL2, JAK1, JAKMIP2, JHY, JPH3, KANSL1, KCNA3, KCNAB2, KCNIP1, KCNJ5, KCNK1, KCNK5, KCNMB1, KCNQ5, KCNT1, KCTD12, KCTD17, KDM1A, KDM1B, KDM2A, KDM3A, KDM4C, KIAA0930, KIF11, KIF14, KIF15, KIF18A, KIF18B, KIF21B, KIF23, KIF24, KIF2C, KIF4B, KIF5C, KIF9, KLF11, KLF5, KLHL14, KLHL18, KLHL36, KLHL40, KLHL6, KMO, KNSTRN, KPNA2, KPNB1, KYNU, L3MBTL3, LAG3, LAMA3, LAMP1, LAMP3, LAPTM5, LASP1, LBR, LCK, LCOR, LCP1, LCP2, LCT, LDB1, LDHA, LDLRAD4, LGALS3, LGALS8, LGMN, LIG1, LIG4, LIMD2, LIMK1, LIN54, LIPA, LIPG, LITAF, LIX1, LMBR1L, LMF2, LMNA, LMNB1, LNP1, LPAR5, LPCAT2, LPXN, LRBA, LRCH2, LRCH3, LRP1, LRP8, LRR1, LRRC15, LRRC18, LRRC59, LRRC61, LRRC8D, LSM4, LY75, LY96, LYN, MAD2L1, MAD2L1BP, MADD, MAFB, MAFF, MAL2, MAN1A1, MAN1B1, MAP3K1, MAP3K12, MAP3K21, MAP3K6, MAP3K8, MAPK11, MAPK13, MAPK14, MARCHF1, MARCKSL1, MARK2, MAST3, MATK, MATN1, MAX, MBNL3, MBOAT1, MBP, MCF2L2, MCM10, MCM2, MCM3, MCM4, MCM5, MCM6, MCOLN2, MCOLN3, MCPH1, MCTP1, MCTP2, MDK, MECR, MED12L, MELK, MEP1B, MERTK, METRNL, METTL18, METTL6, MFNG, MFSD12, MFSD2A, MGAT1, MGAT3, MGAT4A, MGAT4C, MGAT5, MGAT5B, MGST1, MGST2, MICAL1, MICALL1, MIDN, MIER1, MILR1, MIOX, MIS18BP1, MITD1, MLEC, MLKL, MLXIPL, MMD, MME, MMP1, MMP10, MMP16, MMP27, MMP7, MMP9, MMS22L, MOB1A, MOB3A, MOB3B, MOB3C, MREG, MROH1, MRTFA, MSC, MSH2, MSN, MST1, MST1R, MSX1, MT3, MT4, MTA2, MTFR2, MTHFD2, MTMR11, MTMR7, MTPN, MXD1, MYB, MYBL2, MYC, MYCBP2, MYD88, MYH9, MYO1F, MYO5A, MYO9A, MYO9B, NAB2, NACC2, NADK, NAP1L1, NAPB, NAV3, NBEAL2, NBN, NCAPD2, NCAPD3, NCAPG, NCAPG2, NCAPH, NCAPH2, NCBP1, NCF2, NCF4, NCKAP1L, NCOA1, NDC1, NDC80, NECAP2, NEIL3, NEK2, NEK6, NEMP1, NEU2, NEU4, NEURL1, NEUROD6, NFASC, NFATC2, NFATC3, NFKB1, NFKB2, NFKBIA, NFKBIE, NFKBIZ, NHEJ1, NHERF1, NHERF4, NHLH2, NHLRC3, NINJ1, NIPAL1, NLE1, NLRC3, NLRC5, NMI, NMNAT3, NOB1, NOC2L, NOD1, NOL6, NOLC1, NOP2, NOP58, NOS2, NOTCH2, NOTUM, NOX1, NOXA1, NPC2, NPM3, NPTX1, NR4A3, NRK, NRP2, NRROS, NSDHL, NSUN2, NT5C3B, NT5DC3, NTM, NTSR1, NUBP2, NUDT1, NUF2, NUFIP2, NUP107, NUP155, NUP210, NUP214, NUP50, NUP93, NUSAP1, OAF, OAZ1, ODC1, OGFOD3, OGFR, OGFRL1, OIP5, OMG, OPN1LW, ORC1, ORC2, ORC3, ORC5, OSBPL11, OSBPL7, OSBPL8, OSGIN2, OSTF1, OSTM1, OTUD4, OTULINL, OVCH2, P2RX1, P2RX5, P2RX7, P2RY1, P2RY13, P2RY14, P2RY4, P2RY6, P2RY8, PABPC1L, PADI2, PAFAH2, PAK1, PAK2, PANX1, PAPSS2, PARP3, PARP8, PARP9, PARPBP, PASK, PATL1, PATL2, PBK, PCDH15, PCGF5, PCK2, PCNA, PCNX2, PCSK7, PDCD1, PDCD11, PDCD1LG2, PDE3B, PDE7B, PDXK, PEA15, PEDS1, PELI2, PES1, PFKFB3, PFKP, PGD, PGM2, PGM3, PGR, PGS1, PHACTR3, PHF11, PHF19, PIAS2, PID1, PIF1, PIGR, PIGV, PIK3AP1, PIK3CB, PIK3CD, PIK3CG, PIK3R5, PIM1, PIP4K2A, PIWIL1, PLA2G7, PLA2R1, PLAC8, PLAGL2, PLCG1, PLCG2, PLCXD1, PLEK, PLEKHA2, PLEKHB2, PLEKHM1, PLEKHO1, PLIN2, PLK1, PLK3, PLSCR1, PLTP, PLXNC1, PMAIP1, PMCH, PMM1, PNKD, POC1B, POLA1, POLE, POLQ, POLR3A, POU2AF1, PPARG, PPAT, PPEF1, PPP1R10, PPP1R16B, PPP6R2, PPRC1, PPT1, PRAG1, PRC1, PRCP, PRDM1, PRDX1, PREX1, PRIM2, PRIMPOL, PRKAR2B, PRKCA, PRKCB, PRKCD, PRKD3, PROK2, PROM1, PRR11, PRR5, PRR7, PRRG4, PRTG, PSAP, PSIP1, PSTPIP1, PSTPIP2, PTAFR, PTBP1, PTBP3, PTGDR, PTGDS, PTGER2, PTGER4, PTGR1, PTGS2, PTH2R, PTK2B, PTPN1, PTPN2, PTPN22, PTPN4, PTPN6, PTPN7, PTPN9, PTPRC, PTPRE, PTPRJ, PTPRN, PTS, PTTG2, PTX3, PYGO2, QTGAL, QTRT2, R3HCC1L, RAB11FIP4, RAB11FIP5, RAB17, RAB20, RAB31, RAB32, RAB37, RAB38, RAB39A, RAB3C, RAB43, RAB7B, RAB8B, RABGAP1L, RAC2, RACGAP1, RAD51, RAD54B, RAD54L, RAP1B, RAP1GAP2, RAP1GDS1, RAP2B, RAP2C, RASA2, RASD1, RASGEF1A, RASGRP1, RASSF10, RASSF2, RASSF5, RBBP8, RBL1, RBM47, RBPJ, RCC1, RCC2, RDM1, REEP2, REEP4, REL, RELCH, REXO1, RFC3, RFFL, RFTN1, RFWD3, RGS1, RGS10, RGS14, RGS18, RGS19, RGS20, RGS9, RHNO1, RHOF, RHOG, RHOH, RIF1, RILPL2, RIMS2, RIN3, RIPK1, RIPK2, RLN3, RNASE6, RNASEL, RNASET2, RNF126, RNF130, RNF144B, RNF157, RNF19B, RNF208, RNF213, RNF216, RNFT1, RNH1, RORA, RORC, RP2, RPA2, RPA3, RPS6KA1, RPS6KA3, RRH, RRM1, RRM2, RRP12, RRP9, RSPO3, RSPRY1, RUBCNL, RUNDC3A, RUNX1, RUNX2, RUNX3, S100A11, S100A12, S100A16, S1PR2, S1PR4, SAE1, SAG, SALL1, SAMD8, SAMHD1, SAMSN1, SAPCD2, SARAF, SASH3, SAT1, SATB1, SAXO6, SBF1, SBNO2, SCD, SCIN, SCLT1, SCNN1D, SCPEP1, SCUBE3, SCYL3, SDC1, SDC4, SDCBP, SDSL, SEC16B, SEC23B, SEC61A1, SEMA4D, SENP1, SEPTIN12, SEPTIN2, SEPTIN8, SEPTIN9, SERGEF, SERPINB1, SERPINE2, SERPINF2, SERTAD2, SETX, SFT2D2, SFT2D3, SGK3, SGO1, SGPL1, SGPP1, SGSH, SH2D1A, SH2D1B, SH2D6, SH3BGRL, SH3KBP1, SH3RF2, SHCBP1, SHH, SHISA5, SHKBP1, SHOC2, SHTN1, SIAH2, SINHCAF, SIPA1, SIRPA, SKA3, SKAP1, SKAP2, SLA, SLAMF1, SLAMF8, SLBP, SLC11A1, SLC12A7, SLC13A5, SLC15A1, SLC15A4, SLC16A12, SLC16A13, SLC16A3, SLC16A6, SLC17A9, SLC1A2, SLC1A4, SLC20A1, SLC22A3, SLC23A1, SLC23A2, SLC24A1, SLC24A4, SLC25A22, SLC25A24, SLC25A38, SLC25A47, SLC26A2, SLC26A3, SLC26A5, SLC27A1, SLC29A3, SLC29A4, SLC2A14, SLC2A5, SLC2A6, SLC2A9, SLC30A7, SLC31A2, SLC32A1, SLC35B2, SLC35B4, SLC35E2B, SLC35F2, SLC37A2, SLC38A1, SLC38A10, SLC38A6, SLC38A7, SLC39A10, SLC39A11, SLC39A6, SLC41A1, SLC41A2, SLC43A2, SLC43A3, SLC44A2, SLC45A3, SLC46A2, SLC47A1, SLC49A3, SLC4A10, SLC4A2, SLC4A5, SLC4A8, SLC52A3, SLC5A10, SLC66A1, SLC6A9, SLC7A1, SLC7A11, SLC7A3, SLC9A1, SLC9A5, SLC9A7, SLC9A9, SLCO2A1, SLCO4A1, SLCO4C1, SMARCA5, SMARCC1, SMC2, SMC4, SMCHD1, SMIM15, SMIM18, SMKR1, SNTB2, SNX10, SNX18, SNX20, SNX8, SOAT1, SOCS1, SOCS3, SOD3, SOWAHA, SOWAHC, SP4, SPC25, SPG21, SPHK1, SPI1, SPIRE1, SPIRE2, SPNS3, SPP1, SQLE, SRC, SRGAP3, SRP14, SSRP1, SSTR1, SSTR3, ST14, ST6GALNAC2, ST8SIA1, ST8SIA4, STAMBPL1, STARD5, STAT1, STAT2, STAT3, STAT4, STAT5A, STEAP2, STEAP4, STIL, STIM1, STING1, STK10, STK17A, STK17B, STK4, STOML1, STRA8, STX11, STXBP1, SUCNR1, SULT4A1, SUPT3H, SUSD1, SUSD3, SYK, SYNC, SYNDIG1, SYNE3, SYNGR3, SYPL1, SYPL2, SYT4, SYT7, SYT8, SYTL1, SYTL3, TACC1, TACC3, TAF4B, TAGAP, TALDO1, TAOK3, TAPBP, TAPBPL, TARP, TASL, TASOR2, TBC1D16, TBC1D2, TBC1D2B, TBL1XR1, TBR1, TBX1, TBX21, TBX6, TBXAS1, TBXT, TCEANC2, TCF7, TCFL5, TCIRG1, TDP1, TDRD1, TDRD7, TDRKH, TENT5C, TEPSIN, TERF1, TERT, TESK2, TET2, TEX12, TF, TFAP4, TFEC, TGFA, TGFB1, TGM4, THEMIS2, THY1, THYN1, TIAM1, TICAM1, TICRR, TIFA, TIMELESS, TIPARP, TIPE1, TK1, TKFC, TKT, TLCD2, TLE1, TLE3, TLE4, TLL2, TLN1, TLR4, TLR7, TM4SF19, TMC7, TMCC2, TMCO4, TMED8, TMEM106C, TMEM123, TMEM127, TMEM140, TMEM154, TMEM168, TMEM182, TMEM222, TMEM229B, TMEM230, TMEM243, TMEM248, TMEM260, TMEM268, TMEM45A, TMEM51, TMEM53, TMEM61, TMPRSS13, TMPRSS6, TMSB15B, TMSB4X, TNC, TNFAIP3, TNFAIP6, TNFAIP8, TNFRSF11A, TNFRSF13B, TNFRSF18, TNFRSF1B, TNFRSF21, TNFRSF25, TNFRSF4, TNFRSF6B, TNFRSF8, TNFRSF9, TNFSF11, TNFSF13B, TNFSF8, TNIP1, TNIP2, TNIP3, TNNI2, TNNT3, TNPO1, TOP1MT, TOP2A, TOPBP1, TOR4A, TOX, TOX2, TP73, TPX2, TRABD, TRADD, TRAF1, TRAF2, TRAF3, TRAF3IP3, TRAF5, TRAFD1, TRAIP, TRANK1, TRAT1, TRERF1, TRIB1, TRIM14, TRIM35, TRIM41, TRIM9, TRIP13, TRPM1, TRPM3, TRUB1, TSLIG1, TSPAN14, TSPAN32, TSPAN8, TSPO, TTC3, TTC39B, TTC39C, TTC7A, TTK, TTLL1, TTLL9, TTR, TTYH2, TTYH3, TUBA1B, TUBA1C, TUBB, TUBB3, TUBD1, TULP1, TUT4, TXN, TXNRD1, TYK2, UAP1L1, UBASH3A, UBASH3B, UBE2C, UBE2T, UBE3D, UBXN11, UGT8, UHMK1, UHRF1, UNC119B, UNC13D, UNC79, UNC93B1, UPRT, URB2, USP22, USP35, UST, UTP20, UTP4, UTRN, VAC14, VAV3, VCAN, VDR, VIM, VMP1, VNN1, VPS54, VPS9D1, VRK1, VSIG4, VTN, WAPL, WDFY2, WDHD1, WDR1, WDR45B, WDR54, WDR6, WDR76, WDR77, WEE1, WIPF1, WNT1, WWP2, XAF1, XDH, XKR7, XPO6, XYLT1, ZAP70, ZBED1, ZBTB2, ZBTB21, ZC3H12A, ZC3H12C, ZC3H12D, ZC3HAV1, ZCCHC7, ZDHHC13, ZDHHC15, ZDHHC18, ZDHHC20, ZDHHC7, ZFP36L1, ZMPSTE24, ZMYM3, ZNF469, ZNF687, ZNF692, ZNF831, ZNFX1, ZNRF2, ZP4, ZPBP, ZPBP2, ZPLD1, ZRANB3, ZSWIM7, ZWILCH, ZYX, ZZEF1
